Paper: PMC8786351
Gene lists read by software from the paper's tables and supplementary files (Rummagene). Names were converted to human gene symbols, whatever the organism studied; row order is not kept.

Column: ijgm-15-749.nxml--Features
Caption: non-zero coefficients, including CARD8, FOXO4, IL1R2, MPHOSPH6, MPRIP, MYOM1, PRR5L and YIPF4 (Figure 5C, **Table 1**)  The 8 Feature Genes Selected by Least Absolute Shrinkage and Selection Operator (LASSO)CARD8FOXO4IL1R2MPHOSPH6MPRIPMYOM1PRR5LYIPF4
Genes (8): CARD8, FOXO4, IL1R2, MPHOSPH6, MPRIP, MYOM1, PRR5L, YIPF4
